Paper: PMC11726632
Source: Rummagene, which extracts columns of genes from supplementary tables. Genes are given as human symbols even where the study used another organism, and not in the table's order.

Column: CTM2-15-e70171-s007.xlsx-variants_whitelist_filter_hbv0-Hugo_Symbol
Genes (27): KRT5, ANKRD18B, ZNF708, USP17L7, ESX1, AHNAK, ZNF91, MUC17, TRIM49, MUC19, HCAR2, HNRNPUL2, PSG4, MUC4, ZNF99, ZNF430, ZNF729, PRX, ZNF594, NBPF12, ZNF254, NBPF26, RBM4, ZNF93, AHNAK2, ZNF714, USP17L2
